Paper: PMC12585103
Gene lists read by software from the paper's tables and supplementary files (Rummagene). Names were converted to human gene symbols, whatever the organism studied; row order is not kept.

Column: pbio.3003444.s013.xlsx-EMT_TFs_list-List_of_EMT_Transcription_factors_obtained_from_Debnath_et_al_2021
Genes (15): BACH1, FOXG1, FOXK1, FOXM1, PRRX1, RUNX1, RUNX2, SOX11, SOX4, SOX9, TFAP2A, WT1, ZBTB38, ZEB1, ZEB2

Column: pbio.3003444.s013.xlsx-EMT_TFs_list-Unnamed_1
Genes (13): ALX1, ELK3, FOSL2, FOXC1, FOXC2, FOXN2, FOXO3, GATA4, GATA6, KLF10, KLF8, SNAI2, TCF3

Column: pbio.3003444.s013.xlsx-EMT_TFs_list-Unnamed_2
Genes (12): FOSL1, FOXF2, GSC, JUNB, OVOL1, OVOL2, SIX1, SNAI1, SNAI3, TBX1, TWIST1, TWIST2

Column: pbio.3003444.s013.xlsx-List_of_genes_for_GO_analysis-List_of_genes_undergoing_significant_MXE_upon_PRMT5_KD_under_hypoxia
Genes (1462): AACS, AASDH, AATF, ABCB9, ABCC1, ABCC10, ABCC3, ABCC5, ABCD4, ABCF1, ABCF2, ABCF3, ABHD12, ABHD14A-ACY1, ABRAXAS1, ACAA1, ACAD8, ACAD9, ACADVL, ACAP3, ACBD4, ACD, ACLY, ACOT8, ACP1, ACSL5, ACTN1, ACTR10, ACTR3, ADAM15, ADAM9, ADAMTS16, ADAMTS17, ADAMTS9, ADD1, ADGRF4, ADI1, ADISSP, ADK, ADPGK, AFAP1, AFG3L2, AGAP4, AGBL3, AGK, AGPAT2, AHDC1, AHSA1, AIRIM, AJUBA, AKIP1, AKR1B1, AKR7A2, AKT2, ALDH1A3, ALG3, ALG8, ALG9, ALS2CL, AMBRA1, AMDHD2, AMMECR1L, AMPD3, ANAPC1, ANAPC15, ANAPC16, ANAPC7, ANKMY1, ANKRD1, ANKRD13A, ANKRD13D, ANKRD54, ANKS3, ANXA2, ANXA3, ANXA5, ANXA8L1, AOPEP, AP2A2, AP2M1, AP3D1, AP3S1, AP5Z1, APBB1, APBB2, APEH, APEX2, APOO, AQR, ARAF, ARF4, ARFGAP2, ARFGEF2, ARHGAP17, ARHGAP27, ARHGDIA, ARIH2, ARL16, ARL6, ARL8A, ARL8B, ARMC8, ARPC4, ASL, ASNSD1, ASPSCR1, ATAD3A, ATG16L2, ATG5, ATP11A, ATP2C1, ATP5F1B, ATP5PB, ATP6AP1, ATXN2, ATXN3, ATXN7L2, AUP1, AXIN1, B4GALT1, B4GALT3, B4GALT6, BABAM1, BACC1, BAG6, BAK1, BCAR3, BCAS2, BCAT1, BCKDHA, BCL2L12, BCL7B, BECN1, BLTP2, BNIP3, BOK, BOP1, BORCS8-MEF2B, BRAP, BRCA1, BRMS1, BRPF3, BSDC1, BTBD1, BUD13, BUD23, C11orf24, C12orf75, C1QBP, C1orf35, C2orf92, C6orf52, C9orf78, C9orf85, CABIN1, CACUL1, CALB2, CALCOCO1, CAMK1, CAMK2G, CAMSAP2, CANX, CAPG, CAPN15, CARD10, CARD19, CARS1, CASK, CAST, CATSPER1, CBX4, CBY1, CCDC136, CCDC15, CCDC24, CCDC47, CCDC85C, CCDC88A, CCDC91, CCHCR1, CCM2, CCNB1IP1, CCND1, CCNJL, CCNY, CCT6A, CD40, CD44, CD63, CD82, CDC20, CDC42BPB, CDC45, CDCP1, CDK16, CDK4, CDK7, CDKN3, CDS1, CEACAM19, CENATAC, CENPT, CEP104, CEP85, CEP95, CERS4, CHCHD2, CHID1, CHTOP, CIZ1, CKAP5, CLDN15, CLDND1, CLIC1, CLK1, CLK2, CLN3, CLPTM1, CLPTM1L, CLTB, CLTCL1, CMPK1, CMTR1, CNBP, CNN3, CNNM3, CNOT10, CNOT11, CNOT2, CNTROB, COA1, COA8, COIL, COL18A1, COL6A1, COL8A1, COMMD3, COMMD4, COPA, COPS3, COPS6, COPZ1, COQ9, CORO1C, CORO7-PAM16, COX10, CPNE1, CPSF1, CPSF4, CPSF7, CPT1C, CRTAP, CRTC2, CS, CSE1L, CSK, CSNK2A1, CTCF, CTH, CTNND1, CTSA, CTSB, CTSC, CYB5R1, CYP20A1, CYRIB, DAGLA, DAGLB, DAP3, DAXX, DBNL, DCBLD2, DCTN4, DCXR, DDR1, DDX39B, DDX3X, DDX41, DDX47, DDX49, DDX5, DDX54, DECR1, DECR2, DEDD2, DEF8, DEK, DELE1, DENND1A, DENND2B, DENND4B, DEPDC5, DERL1, DGKD, DGKZ, DGUOK, DHCR7, DHDDS, DHX35, DHX37, DIMT1, DLG1, DLST, DMKN, DMPK, DMWD, DNAJB2, DNAJC15, DNM2, DNMBP, DNMT1, DNTTIP1, DOCK6, DOCK9, DOLPP1, DONSON, DOT1L, DPAGT1, DPH1, DPH2, DPH5, DPH7, DPM1, DPP7, DPP8, DPY30, DRAM2, DROSHA, DTNBP1, DTYMK, DUS1L, DUS2, DUSP22, DUSP5, DVL2, DXO, DYNC1H1, DYNC1LI1, DYNLL1, ECD, ECE1, ECM1, EDEM2, EFEMP1, EFTUD2, EGLN1, EHD1, EHMT2, EI24, EIF2B4, EIF2B5, EIF3G, EIF3H, EIF3I, EIF3L, EIF3M, EIF4B, EIF4E, EIF4G1, EIF4G3, EIF5, EIF6, EIPR1, ELOVL1, ELOVL5, ELP2, ELP3, EMC1, EMC7, EML2, ENO2, ENTPD6, EP300, EPB41L1, EPC2, EPHA2, EPN1, EPS15L1, EPS8L2, ERAL1, ERBB2, ERCC1, ERGIC1, ERGIC3, ERI3, ERICH1, ERLEC1, ERO1A, ESYT2, ETHE1, ETV4, EXOC6, EXOC7, EXOG, EXOSC1, EXOSC10, EXT2, EZR, FAAH, FADS3, FAM120A, FAM13A, FAM13B, FAM168B, FAM169A, FAM177A1, FANCD2, FANCE, FANCG, FASN, FASTK, FBLN7, FBRS, FBXO31, FBXW2, FBXW4, FECH, FEZ2, FGFR1, FKBP1A, FKBP9, FLCN, FLNB, FLNC, FLOT1, FNBP1, FNDC3B, FOXJ3, FOXM1, FOXRED1, FPGS, FRMD8, FSTL3, FTH1, FUS, FXR1, FXR2, FXYD5, FYN, G3BP2, G6PC3, GALE, GARNL3, GAS2L1, GATD1, GBF1, GCLM, GCN1, GCSH, GDI2, GDPD5, GET3, GET4, GFUS, GGA1, GGNBP2, GIGYF1, GIT1, GIT2, GLB1, GLRX3, GLS, GMEB2, GMNN, GMPPA, GNB1, GNS, GOLT1B, GORAB, GOSR2, GPATCH8, GPR107, GPR108, GPR137B, GPR161, GRB10, GRB2, GRN, GSPT1, GSS, GSTZ1, GTF2H1, GTF3C1, GTF3C5, GTPBP2, GTSE1, GUSB, GYS1, H2AZ2, HACD3, HACL1, HADHA, HADHB, HARS1, HAUS2, HAX1, HBEGF, HCFC1, HCLS1, HDAC11, HDAC7, HERC4, HERPUD1, HERPUD2, HJURP, HK1, HLA-A, HLCS, HM13, HMBS, HMCES, HMGA1, HMGN1, HMGN2, HMOX1, HNRNPA1, HNRNPC, HNRNPDL, HNRNPH3, HNRNPL, HNRNPM, HNRNPUL1, HP1BP3, HPCAL1, HPS5, HRAS, HSD17B12, HSD3B7, HSF1, HSF4, HTRA2, HTT, HUWE1, IDH3G, IFI27L1, IFT25, IFT46, IGF2BP2, IGF2R, IGFBP7, IKBKE, IL15RA, IL36R, IL4R, IL6ST, ILF2, ILF3, ILK, IMPA1, IMPDH2, INPP5A, INTS1, INTS10, INTS4, IP6K1, IP6K2, IPO13, IPO4, IQCK, IRAK1, IRF1, IRF5, ITGA3, ITGA5, ITGB5, IZUMO4, JAG1, KAT2A, KAT6B, KATNIP, KCNAB2, KCNAB3, KCTD20, KDM1B, KDM2A, KDM3B, KDM5C, KHDC4, KHSRP, KIAA1191, KIF13A, KIF18B, KIF1C, KIFC3, KLC1, KLHDC3, KLHL2, KLHL29, KLRC2, KPNA4, KRABD3, KYAT1, LAMB3, LARP1, LARP1B, LARP4, LASP1, LDAH, LDHA, LDLR, LETMD1, LGALS3BP, LGMN, LIMK2, LIN7B, LMBR1L, LMF2, LOXL2, LPCAT3, LRCH4, LRIG1, LRP8, LRRC41, LRRC59, LRRFIP1, LRRFIP2, LRWD1, LSM14A, LSM14B, LSR, LSS, LTBR, M6PR, MACF1, MACROH2A1, MADD, MAK16, MAMLD1, MAN2B1, MAP2K1, MAP2K3, MAP3K3, MAP7D1, MAPK13, MAPK8, MAPKAP1, MAPKAPK2, MARCHF7, MARK2, MAST2, MAX, MCM10, MCMBP, MCOLN1, MCRIP2, MCRS1, MCUB, MCUR1, MDH2, MDN1, ME3, MED1, MED13, MED14, MED15, MED17, MED27, MEGF6, MELK, MELTF, METAP1, METTL5, MFF, MFSD8, MGAT4B, MIB2, MICALL1, MID1, MIGA2, MINDY1, MKKS, MLH3, MMADHC, MND1, MNMIP1, MOB1A, MPDU1, MPHOSPH9, MPPE1, MPV17, MROH8, MRPL3, MRPL4, MRPL45, MRPL48, MRPS15, MSL1, MST1R, MTA1, MTA2, MTCH1, MTFR1L, MTG2, MTHFD1, MTIF2, MTMR12, MTMR2, MTMR4, MTRF1, MTSS2, MUC1, MVB12A, MVP, MXI1, MYBBP1A, MYBL2, MYDGF, MYH3, MYL6, MYO10, MYO18A, MYO19, MYO9B, MYOF, NAA38, NAA40, NAA60, NAGPA, NAP1L1, NAP1L4, NAPA, NARF, NASP, NAT10, NBPF15, NCDN, NCKAP1, NCOR2, NCSTN, NDC1, NDEL1, NDFIP2, NDRG1, NDST1, NDUFAF6, NDUFS4, NDUFV1, NECAB3, NECAP2, NEDD4L, NEK10, NEK6, NEMF, NEURL4, NFATC2IP, NFIX, NFKB2, NFYC, NGLY1, NICOL1, NIF3L1, NIPA2, NMNAT1, NMRAL1, NOC2L, NOL10, NOL11, NOL12, NOL6, NOP16, NOP53, NOP56, NOP58, NPC1, NPHP4, NPM1, NPR2, NPRL3, NPTN, NQO2, NR1H2, NRBP1, NRF1, NSD2, NSDHL, NT5C2, NUAK1, NUDT14, NUDT2, NUP153, NUP188, NUP205, NUP42, NUP43, NUP54, NUP58, NUP85, NUP88, NUP93, NUP98, NVL, OBSL1, OCIAD1, OGA, OGFOD2, OGFOD3, OGG1, OGT, OPTN, ORC6, P2RX6, P3H1, P3H4, PABPC1, PABPC4, PACC1, PACS2, PACSIN2, PAFAH1B1, PAK1IP1, PALLD, PALS1, PANX1, PAOX, PAQR3, PAQR5, PAQR6, PARD3, PARP10, PARP12, PARP6, PARVA, PBX2, PCBP3, PCCB, PCGF2, PCID2, PCIF1, PCNX1, PCNX3, PCYT2, PDCD10, PDCD2L, PDIA6, PDLIM4, PDLIM5, PDXDC1, PEPD, PES1, PFDN5, PFKFB4, PGD, PGS1, PHF1, PHF10, PHF12, PHF3, PHKG2, PHRF1, PI4K2A, PICALM, PIGO, PIGT, PIH1D1, PIK3C2A, PIK3CB, PIKFYVE, PIP5K1A, PITPNA, PITRM1, PKD1, PKM, PKN1, PKN3, PKP4, PLAAT3, PLAT, PLAUR, PLBD2, PLEC, PLEK2, PLEKHA6, PLEKHA7, PLEKHB2, PLEKHJ1, PLEKHM2, PLEKHN1, PLK4, PLOD1, PLOD2, PLPP4, PLS3, PLXNB2, PMM2, PMP22, PMS1, PNKP, PNPLA6, POC1A, POFUT1, POGLUT3, POLD1, POLD2, POLG, POLL, POLM, POLR1A, POLR2G, POLR2J3, POLR3C, POM121, POMGNT1, POP5, PORCN, PPAN, PPARD, PPIH, PPIL3, PPIP5K2, PPM1F, PPP1R12C, PPP1R37, PPP2R1A, PPP2R2D, PPP4R1, PPP6C, PPP6R3, PPRC1, PQBP1, PRCC, PRIMPOL, PRKAG1, PRKAG2, PRKAR2A, PRKCSH, PRKCZ, PRMT1, PRMT5, PRMT7, PROSER1, PRPF19, PRPF6, PRPS2, PRRC1, PRRC2A, PRRC2B, PRRC2C, PRSS22, PRUNE1, PSMA4, PSMB2, PSMB4, PSMB7, PSMC5, PSMD12, PSMD13, PSMD2, PSMD3, PSMD4, PSMD9, PSME2, PSME3, PSORS1C1, PSRC1, PTAR1, PTDSS1, PTDSS2, PTGES2, PTGES3, PTK2, PTP4A2, PTPA, PTPN21, PTPN4, PTPRF, PUF60, PUS7, PVR, PYCR2, PYGB, PYGL, QDPR, QSOX1, QTGAL, RAB13, RAB1A, RAB28, RAB34, RAB35, RAB4A, RAB5C, RAB5IF, RAB7A, RABEPK, RABGAP1, RABGGTB, RAC1, RAC2, RACK1, RAD1, RAD17, RAD50, RAD51AP1, RAD51D, RAI14, RALY, RANBP10, RANBP3, RAP1B, RAP1GAP, RAPGEF1, RAPH1, RARG, RASA3, RASAL2, RASGRF1, RBBP7, RBBP8, RBL1, RBM22, RBM33, RBM34, RBM39, RBM5, RBMS2, RBPJ, RBX1, RCBTB2, RCC2, RCCD1, RCE1, RCOR3, RELA, RELB, RER1, RETREG2, RETREG3, REX1BD, REXO4, RFC2, RFC4, RFTN1, RHEB, RHOA, RIN3, RING1, RIOK1, RIOK3, RIPK1, RNASEH2B, RND3, RNF167, RNF19B, RNF4, RNF40, RNH1, RNPEPL1, ROBO4, RPH3AL, RPL10A, RPL11, RPL12, RPL18, RPL5, RPLP0, RPLP2, RPN2, RPS12, RPS13, RPS3, RPS6KB1, RPSA, RPUSD1, RRBP1, RREB1, RRM1, RRM2B, RRP8, RRP9, RTF2, RTN4, RUFY1, RUSC1, RXRB, RXYLT1, SAFB, SAFB2, SAMD11, SAMHD1, SAP30, SAP30BP, SBNO2, SCAP, SCAPER, SCARB1, SCNM1, SCRIB, SCYL1, SEC11A, SEC16A, SEC22C, SELENBP1, SELENOF, SERBP1, SERF2, SERINC2, SERPINB6, SERPINE1, SESN2, SF1, SF3A3, SF3B3, SFI1, SFT2D1, SFXN1, SGMS1, SH3KBP1, SH3RF1, SHKBP1, SHMT2, SHROOM1, SIGMAR1, SIK3, SIMC1, SIN3B, SIRAL1, SIRT1, SKP2, SLC17A5, SLC25A13, SLC25A25, SLC25A26, SLC25A3, SLC25A35, SLC25A38, SLC25A39, SLC26A6, SLC27A4, SLC29A1, SLC29A3, SLC2A8, SLC31A1, SLC35B2, SLC35D4, SLC35F2, SLC35H1, SLC38A9, SLC39A13, SLC39A9, SLC41A3, SLC43A3, SLC44A2, SLC49A3, SLC52A2, SLC5A6, SLC66A2, SLC6A6, SLC71A2, SLC7A5, SLC8B1, SLC9D1, SLMAP, SMARCC1, SMARCE1, SMG5, SMG9, SMIM7, SMPD4, SMU1, SNAPC1, SNF8, SNRNP40, SNRNP70, SNW1, SNX14, SNX2, SNX5, SNX6, SOAT1, SOD2, SP3, SPAG4, SPAG5, SPAG7, SPATS2L, SPDYA, SPG21, SPG7, SPIN1, SPINT2, SPIRE1, SPMIP4, SPNS1, SPOP, SPPL2B, SPRED2, SPTBN1, SPTLC1, SQSTM1, SRF, SRM, SRSF3, SS18, SSBP4, ST13, ST3GAL4, STIM1, STING1, STK11IP, STK40, STOML2, STRADB, STRIP2, STRN4, STT3A, STT3B, STXBP1, SUGP1, SUMF1, SUMF2, SUN1, SUPT6H, SURF1, SURF2, SWAP70, SYNJ2, SYVN1, TAB3, TADA3, TAF11, TAF6, TAF6L, TAOK1, TAP1, TAPBP, TARBP2, TARS1, TATDN2, TAX1BP1, TBC1D12, TBC1D22A, TBC1D22B, TBC1D23, TBC1D31, TBC1D5, TBC1D9B, TBCD, TBL1XR1, TCEA1, TCF25, TCF3, TCF7L2, TCOF1, TCP11L1, TEAD3, TEAD4, TECR, TEPSIN, TESK1, TEX22, TEX264, TFB2M, TFDP1, TFIP11, TGFA, TGFB1I1, TGFBI, TGFBR1, TGFBR3L, THAP3, TIMM44, TIMM50, TIMP1, TINAGL1, TJAP1, TJP1, TLE1, TLE3, TLK2, TM9SF4, TMBIM1, TMBIM6, TMCC1, TMED5, TMED7-TICAM2, TMEM116, TMEM120A, TMEM126B, TMEM143, TMEM147, TMEM18, TMEM184B, TMEM208, TMEM225B, TMEM234, TMEM245, TMEM248, TMEM268, TMEM39A, TMEM45A, TMEM50A, TMEM63A, TMEM71, TMEM87B, TMEM94, TMX2, TNFAIP3, TNIP1, TNNT1, TNPO2, TOM1L2, TOMM40, TONSL, TOP1MT, TOP3A, TOP6BL, TOR1AIP1, TP73, TPD52L2, TPI1, TPM1, TPM3, TPM4, TPRA1, TPRG1L, TPST1, TPX2, TRA2A, TRAIP, TRAK1, TRAM2, TRAP1, TRAPPC13, TRAPPC3, TRDMT1, TRIM25, TRIM26, TRIM27, TRIM28, TRIM47, TRIM5, TRIO, TRIP12, TRIP6, TRMT1, TRMU, TROAP, TRPC4AP, TRUB2, TSC1, TSC2, TSEN2, TSEN54, TSLIG1, TSNAX, TSPAN4, TTBK2, TTC13, TTC3, TTC38, TTLL12, TTLL5, TTYH3, TUBD1, TUBE1, TUFT1, TULP3, TXLNA, TXNRD1, TXNRD2, TYK2, TYW1B, U2AF2, UBA2, UBAP2, UBAP2L, UBE2B, UBE2C, UBE2D2, UBE2D3, UBE2E1, UBE2F, UBE2G1, UBE2K, UBE2N, UBE2Q1, UBE3C, UBQLN1, UBR2, ULK3, UNC13D, UPF1, UPF3A, UPP1, UQCC1, UROD, USB1, USE1, USP10, USP13, USP34, USP36, USP39, USP4, UVRAG, UXS1, UXT, VAPB, VARS1, VDAC1, VEGFA, VIM, VMP1, VPS26C, VPS28, VPS37B, WASHC2A, WASHC2C, WDR12, WDR3, WDR37, WDR5, WDR53, WDR62, WDR77, WDSUB1, WHR1, WIPF2, WIZ, WSB2, WTAP, WTIP, XPNPEP1, XPO5, XPO6, YAF2, YARS1, YIF1B, YIPF3, YKT6, ZBTB48, ZC3H11A, ZC3H14, ZC3H18, ZC3H7B, ZDHHC3, ZDHHC4, ZFAND3, ZFAND5, ZFYVE1, ZFYVE26, ZFYVE27, ZMIZ1, ZMYND8, ZNF10, ZNF133, ZNF185, ZNF205, ZNF266, ZNF274, ZNF426, ZNF45, ZNF543, ZNF559-ZNF177, ZNF561, ZNF562, ZNF655, ZNF692, ZNHIT1, ZSCAN20, ZSWIM4, ZWINT
